Paper: PMC10247730
Source: Rummagene, which extracts columns of genes from supplementary tables. Genes are given as human symbols even where the study used another organism, and not in the table's order.

Column: 41598_2023_Article_35302.nxml--Unnamed_0; 41598_2023_Article_35302.pdf-1-Unnamed_0
Caption: Na[18F]F (r = 0.49, p = 0.0409) and [64Cu]Cu-DOTA-TATE (r = 0.50, p = 0.033**2**)  Fold upregulation in atherosclerotic group compared to control groupCD163CD36CD86CTSKITGALSCARF1TIAM1TNF
Genes (8): CD86 TNF SCARF1 CTSK ITGAL CD36 TIAM1 CD163

Column: 41598_2023_Article_35302.pdf-0-Unnamed_0
Genes (12): GRB2 TNF CD163 IL10 IL2 CD36 ITGAL CD86 TGFB3 TIAM1 CTSK SCARF1
